Source: Rummagene, which extracts columns of genes from supplementary tables. Genes are given as human symbols even where the study used another organism, and not in the table's order.

Genes (84): AADAC, ADH1A, ADH1B, ADH1C, ADH4, ADH5, ADH6, ADH7, ALDH1A1, ALDH1A2, ALDH1A3, ALDH1B1, ALDH2, ALDH3A1, ALDH3A2, ALDH3B1, ALDH3B2, ALDH4A1, ALDH5A1, ALDH6A1, ALDH7A1, ALDH8A1, ALDH9A1, CEL, CYP11A1, CYP11B1, CYP11B2, CYP17A1, CYP19A1, CYP1A1, CYP1A2, CYP1B1, CYP21A2, CYP24A1, CYP26A1, CYP26B1, CYP26C1, CYP27A1, CYP27B1, CYP2A13, CYP2B6, CYP2C18, CYP2C19, CYP2C8, CYP2C9, CYP2D6, CYP2E1, CYP2F1, CYP2R1, CYP2S1, CYP2W1, CYP3A4, CYP3A43, CYP3A5, CYP3A7, CYP4A11, CYP4A22, CYP4B1, CYP4F11, CYP4F12, CYP4F2, CYP4F3, CYP4F8, CYP7A1, CYP7B1, CYP8B1, DHRS2, DPYD, ESD, FMO1, FMO2, FMO3, FMO4, FMO5, GZMA, GZMB, HSD17B10, MAOA, MAOB, PTGS1, PTGS2, UCHL1, UCHL3, XDH
Column: FEB4-10-1985.nxml--Ensembl_ID
Caption: phase III, and nuclear receptor genes (Figs 2B and 3, Table 3, 4, 5, **6**)  Nuclear receptor genes. Genes that were not detected by RNA‐seq or omitted due to extremely low counts during edgeR process are shown as blankNonperfused/2DVDRNR1H4AHRHNF4ANR1H2NR0B2NR1I2NR1H3NR1I3

Genes (9): AHR, HNF4A, NR0B2, NR1H2, NR1H3, NR1H4, NR1I2, NR1I3, VDR
Column: FEB4-10-1985.nxml--Symbol; FEB4-10-1985.nxml--EnsemblID

Paper: PMC7530396
